Source: Rummagene, which extracts columns of genes from supplementary tables. Genes are given as human symbols even where the study used another organism, and not in the table's order.

Genes (16): AXIN1, AXIN2, BCL2L1, BIRC5, BRAF, CSNK1A1, GSK3B, LEF1, PORCN, RNF43, RSPO1, TBX5, TCF7, TCF7L1, YAP1, ZNRF3
Column: v1.xml-Table_1-Pathway

Paper: PMC3917662
